Source: Rummagene, which extracts columns of genes from supplementary tables. Genes are given as human symbols even where the study used another organism, and not in the table's order.

Genes (10): CABP7, C22orf15, PNPLA5, GGT1, TMPRSS6, CRYBA4, MGAT3, CHCHD10, ADM2, SSTR3
Column: supplementary_materials.pdf-10-Unnamed_0

Paper: PMC11816035
